Source: Rummagene, which extracts columns of genes from supplementary tables. Genes are given as human symbols even where the study used another organism, and not in the table's order.

Genes (1322): AASDH, ABHD17C, ABHD18, ABHD2, ABITRAM, ABLIM1, ABLIM3, ABRAXAS1, ABRAXAS2, ABTB2, ACADM, ACADSB, ACOX1, ACTMAP, ACVR2B, ADAM22, ADAT1, ADGRE2, ADIPOR1, ADM2, ADNP2, ADPRHL1, AFF4, AGO1, AGPAT1, AGPAT3, AHCTF1, AHCYL2, AK4, ALG8, ALMS1, AMBRA1, AMMECR1, ANKH, ANKIB1, ANKMY1, ANKRD12, ANKRD13A, ANKRD17, ANKRD33B, ANKRD42, ANKS6, ANLN, ANTXR1, AP1S3, AP3S2, AP4E1, AP5S1, APBB2, APOOL, ARC, ARCN1, ARF3, ARFGEF3, ARHGAP17, ARHGAP21, ARHGAP26, ARHGAP27, ARHGAP32, ARHGAP33, ARHGAP42, ARHGAP44, ARHGEF11, ARHGEF39, ARHGEF5, ARHGEF9, ARID1A, ARID2, ARID3A, ARID3B, ARK2N, ARL2BP, ARL5A, ARL5B, ARL8B, ARNT, ARPIN, ARPP19, ARRB1, ARSB, ASAP2, ASB8, ASH1L, ASXL2, ATE1, ATF2, ATF7, ATG4A, ATG9A, ATN1, ATOSB, ATP2B4, ATP6V1E2, ATP8B3, ATP9A, ATXN1L, ATXN3, B3GALNT1, B3GALT9, B3GNT3, B4GALNT1, B4GALT5, B4GALT6, B9D1, BACE1, BACE2, BAG4, BANP, BARD1, BAZ1A, BAZ2B, BBOF1, BBX, BCL2L1, BCL3, BCL9, BCL9L, BDNF, BET1L, BICD1, BICRA, BICRAL, BIRC6, BLTP1, BMERB1, BMPR1A, BMPR2, BPTF, BRCA2, BRD10, BRPF3, BRWD1, BTBD7, BTBD9, BTG2, C12orf75, C1orf116, C21orf91, C2CD2, C2orf42, C2orf68, C5orf22, C6orf132, C6orf136, C6orf62, CABLES2, CACHD1, CALCOCO1, CALM3, CAMK1D, CAPN5, CASP2, CASTOR2, CBFA2T2, CBL, CBLB, CBLL1, CBX5, CCDC120, CCDC14, CCDC3, CCDC6, CCDC66, CCDC69, CCDC91, CCDC92, CCNI, CCNT1, CCNY, CCSAP, CD83, CDC27, CDC42BPA, CDC42SE2, CDIN1, CDK13, CDK14, CDK16, CDK2AP1, CDON, CDS2, CDYL, CEBPZOS, CENPN, CENPO, CEP128, CEP295, CEP72, CEP97, CERS6, CFAP263, CGGBP1, CHD9, CHML, CHMP3, CHP1, CHRAC1, CHST11, CHST15, CIC, CILK1, CIZ1, CLASP1, CLASP2, CLCN6, CLEC16A, CLIP2, CLMN, CMTM4, CNOT1, CNOT4, CNOT6L, CORO2A, COX10, CPAP, CPLX1, CPS1, CRACD, CRK, CRTC1, CRTC3, CS, CSNK1G1, CSNK1G3, CSNK2A2, CSRNP2, CTDSPL, CTDSPL2, CTIF, CTTNBP2NL, CXADR, CXCL16, CYB5R5, CYFIP2, CYP2S1, CYP4V2, CYREN, DBF4B, DBNDD1, DBT, DCAF10, DCAF12, DCAF17, DCAKD, DCLRE1C, DCUN1D3, DCUN1D4, DDAH1, DDIAS, DDX60L, DEDD2, DENND1A, DENND2D, DESI1, DESI2, DHDDS, DHTKD1, DIRAS1, DIXDC1, DMTN, DNAH14, DNAJC6, DNAJC8, DNAL1, DNMT3A, DNMT3B, DOCK7, DOCK9, DPAGT1, DPM2, DPYSL2, DPYSL5, DR1, DROSHA, DSC2, DTD2, DTL, DTNB, DTX2, DTX3L, DUS4L-BCAP29, DVL3, DYM, DYRK2, DYRK3, E2F4, EEA1, EEIG1, EFCAB14, EFNA2, EGR1, EGR2, EGR3, EIF1AD, EIF2AK1, EIF2AK2, EIF2S3, EIF4E, EIF4E3, EIF4EBP2, EIF4G3, ELAPOR2, ELF2, ELF4, ELK3, ELK4, ELOVL5, ELOVL7, EMB, EML1, EMP2, EMSY, ENTPD5, ENTPD7, EOGT, EPAS1, EPB41L1, EPB41L5, EPN1, EPN3, EPS15, ERCC6L2, ERCC8, ERGIC1, ERO1A, ESCO1, ETNK2, ETV1, ETV6, EXD2, EXOC6B, EYA3, EZH1, F8, FAM111B, FAM117B, FAM120AOS, FAM120B, FAM131C, FAM135A, FAM149B1, FAM168A, FAM169A, FAM217B, FAM219A, FAM222A, FAM222B, FAM53C, FAM89B, FAM8A1, FARP1, FBRS, FBXL14, FBXL4, FBXL5, FBXO25, FBXO27, FBXO28, FBXO41, FBXW2, FBXW7, FBXW8, FCHO2, FCHSD2, FER, FERMT1, FGD1, FGD6, FGFRL1, FIP1L1, FIRRM, FLVCR1, FNBP1, FNDC3A, FNDC3B, FNIP1, FOSB, FOXJ2, FOXJ3, FOXM1, FOXN3, FOXO1, FOXO3, FOXP4, FRMD5, FRYL, FTL, FTO, FUT8, FYCO1, FYRD1, FZD1, FZD5, GABPB2, GABRQ, GALNT10, GANC, GAREM1, GAREM2, GARRE1, GAS2L3, GATA2, GCH1, GDAP2, GID4, GIGYF2, GJA3, GK5, GLCE, GMEB1, GMFB, GNA11, GNA13, GNAL, GNAQ, GNG12, GNG7, GNL3L, GOLPH3, GOLPH3L, GPATCH2L, GPR137B, GPR153, GPR157, GPR161, GPR180, GRAMD1A, GRB10, GRIN2D, GRK3, GSK3B, GTF2A1, GTF3C4, H6PD, HAUS5, HBE1, HBG2, HDAC4, HEATR5B, HECA, HELLS, HELZ, HERC1, HERC2, HERC4, HEYL, HIC2, HIF1AN, HIPK2, HIVEP2, HIVEP3, HLCS, HMG20A, HMGA1, HMGA2, HOMEZ, HPCAL4, HS2ST1, HSD17B4, HSPA12A, HTR1D, HUS1, HYCC2, IBTK, ICMT, IFNAR2, IFNLR1, IGF1R, IGF2BP1, IGF2BP3, IL17RD, IL6ST, INPP4A, INPP5B, INPP5J, INTS6, INVS, IPMK, IQANK1, IQGAP3, IQSEC1, IRAG1, IRAK1, IRGQ, ISG20L2, ITFG2, ITPRIPL2, JADE2, JARID2, JCAD, JMJD1C, JPT2, KANK1, KANSL1, KAT7, KATNAL1, KCNJ12, KCTD1, KCTD13, KCTD15, KDM1B, KDM3A, KDM4C, KDM6B, KIAA0040, KIAA0513, KIAA1143, KIAA1958, KICS2, KIF14, KLF13, KLF3, KLF5, KLF7, KLHDC10, KLHL20, KLHL27, KLHL29, KLHL36, KMT2A, KMT2C, KMT2E, KNL1, KRAS, KREMEN1, KSR1, KSR2, LANCL1, LARP4, LATS2, LCLAT1, LCORL, LDB1, LDLRAD3, LGALS8, LIFR, LIMD1, LIN54, LINGO1, LMBR1, LMLN, LMTK2, LMX1B, LNPK, LPAR3, LPGAT1, LRBA, LRCH3, LRFN1, LRFN3, LRIG2, LRP6, LRRC28, LRRK1, LSM12, LUZP1, LZTS3, MAGI1, MALL, MAMLD1, MAN2B2, MAP2K4, MAP2K5, MAPK13, MAPK1IP1L, MAPK6, MAPT, MARCHF8, MARF1, MARVELD2, MAST1, MAVS, MBD6, MBNL1, MBNL2, MBOAT2, MCFD2, MCM3AP, MCTP2, MCUR1, MDC1, MDM2, MDM4, MEAF6, MED1, MED15, MED23, MED26, MED29, MEF2A, MEIS3, METTL6, METTL8, METTL9, MFAP3, MFAP3L, MGLL, MGRN1, MICAL2, MICALL1, MID1, MIMS2, MIPOL1, MIS18BP1, MKLN1, MKNK2, MKX, MLF2, MLLT10, MLXIP, MMD, MNT, MOB1A, MOB3A, MOCS1, MOSMO, MOSPD3, MPHOSPH9, MPV17, MRAS, MREG, MRPL42, MRRF, MSI1, MSI2, MTF1, MTMR10, MTMR12, MTMR6, MTMR9, MTRR, MUC3A, MVB12B, MXD4, MXI1, MYD88, MYO19, MYO5B, MYO5C, MYO9A, MYPOP, MYSM1, N4BP1, N4BP2, NAA60, NACC1, NACC2, NAF1, NALF2, NAV1, NCBP3, NCOA2, NCOA3, NCOA5, NCOA7, NCOR1, NDC1, NDEL1, NEBL, NECTIN1, NEDD4L, NEIL3, NEK4, NEMP2, NEU3, NEURL1B, NF1, NF2, NFAT5, NFATC3, NFE2L2, NFIA, NFIB, NFIC, NFKBIZ, NFXL1, NGRN, NHEJ1, NHSL3, NIPA1, NIPAL1, NIPAL2, NKIRAS2, NLGN2, NME4, NPAS2, NPAT, NR1D1, NR2C2, NR4A2, NRAS, NT5DC2, NUAK1, NUCKS1, NUDT3, NUDT4, NUMBL, NUP133, NUP153, NUP214, NUP58, OGFOD1, OGFRL1, ONECUT3, OPA3, OR51B4, OSBPL10, OSBPL6, OSBPL7, OTUB2, OTUD4, OTULIN, PABPC1, PACS1, PAFAH1B1, PAICS, PALM2AKAP2, PAN3, PAQR5, PARD6G, PARM1, PARP8, PARP9, PATJ, PAX2, PAXIP1, PBX1, PBX3, PCBD1, PCCA, PCDH7, PCGF2, PCGF3, PCGF6, PCNX1, PCNX2, PDE4A, PDE4B, PDE6D, PDE8A, PDGFB, PDHX, PDK3, PDPR, PEAK1, PEDS1, PEG10, PELI1, PER2, PHACTR4, PHC2, PHC3, PHETA1, PHF1, PHF3, PHF8, PHIP, PHLPP1, PHLPP2, PIGB, PIGN, PIK3C2A, PIK3R4, PIP5K1C, PITPNM2, PLAGL1, PLAGL2, PLBD2, PLCB1, PLCD3, PLCXD2, PLEKHA2, PLEKHA8, PLEKHB1, PLEKHG2, PLXNA3, PML, PMS2, PODXL, POFUT3, POGK, POGZ, POLA1, POLK, POLQ, POLR1A, POLR3F, POM121, POPDC3, PPARGC1B, PPM1L, PPP1R13B, PPP1R18, PPP2R2C, PPP2R3A, PPP2R5A, PPP2R5C, PRDM2, PRDM4, PRICKLE3, PRKAB2, PRKAR2A, PRKCI, PRKD3, PRKX, PROSER1, PROSER3, PRR12, PRR14, PRR36, PRRG1, PSD3, PTAR1, PTCD2, PTER, PTPN12, PTPN13, PTPN21, PTPN3, PTPN4, PTPRE, PTPRG, PTPRH, PUM2, PURB, PXK, PXN, PXYLP1, QSER1, QTMAN, R3HCC1L, R3HDM1, R3HDM2, RAB11FIP2, RAB1B, RAB37, RAB3A, RAB3B, RAB3D, RAB3IP, RAB6A, RAB8A, RAB8B, RABGAP1, RAI1, RAI14, RALBP1, RALGAPA1, RALGAPB, RANBP2, RAP1GAP2, RAP2A, RAP2C, RAPGEF2, RAPH1, RARA, RASAL2, RASSF8, RAVER2, RBBP9, RBM24, RBM26, RBM28, RBM33, RBMS2, RBPMS2, RC3H1, RC3H2, RCAN3, RDH10, REEP1, REEP3, RELL1, REPS1, RERE, REV1, REV3L, RFFL, RGP1, RHBDD1, RHNO1, RHOBTB3, RIC1, RICTOR, RIMKLA, RIMOC1, RIMS3, RIPOR1, RLF, RMND5A, RNASEH1, RNF111, RNF125, RNF144A, RNF169, RNF19A, RNF214, RNF26, RNF44, RNMT, RO60, RPAP2, RPH3AL, RPL41, RPRD1A, RPRD1B, RRAGD, RREB1, RSPH3, RTL8A, RUBCN, RUNX1, RUNX3, RXRA, S100PBP, SAMD4B, SAMD8, SAP130, SAR1B, SATB2, SBK1, SCAF11, SCAI, SCAMP1, SCAMP5, SCLT1, SCMH1, SCN5A, SDC3, SDR42E1, SEC14L4, SEC24A, SEC24B, SEC24D, SEC31A, SECTM1, SEMA6A, SENP1, SEPTIN3, SERAC1, SERPINB8, SETD1A, SETD1B, SETD2, SETD5, SETD7, SETDB1, SETDB2, SFT2D2, SGO1, SH2B3, SH3BGRL2, SH3BP2, SH3D19, SH3GLB1, SH3PXD2B, SH3RF2, SH3TC2, SHISA5, SHOC2, SHPRH, SIDT2, SIM2, SIMC1, SIN3A, SIPA1L1, SIPA1L2, SIPA1L3, SKI, SLC12A6, SLC16A7, SLC24A1, SLC25A12, SLC25A15, SLC25A23, SLC25A43, SLC26A2, SLC29A3, SLC29A4, SLC30A6, SLC35D1, SLC35D2, SLC35E2B, SLC35F2, SLC35F5, SLC35F6, SLC38A12, SLC38A7, SLC41A1, SLC45A4, SLC48A1, SLC4A7, SLC6A8, SLC71A2, SLC7A6, SLC9A8, SLC9B2, SLX4, SMAD2, SMAD5, SMG6, SMG7, SMIM10L1, SNN, SNRK, SNRPD3, SNTB2, SNX12, SNX13, SNX19, SNX27, SNX33, SOAT1, SOCS4, SOS1, SOX12, SP1, SP140L, SP2, SP4, SPA17, SPATA13, SPATA2, SPATS2L, SPECC1, SPG11, SPINDOC, SPIRE1, SPRING1, SPRYD4, SPRYD7, SPTBN2, SRBD1, SRD5A3, SRFBP1, SRGAP2, SRR, SRRM1, SSH1, SSH2, SSH3, ST6GAL1, ST7, STAG1, STAM, STIL, STK38, STK40, STOX1, STPG1, STRADB, STRN3, STX17, STX2, STXBP5, STYX, SUFU, SUSD6, SVIL, SYNGAP1, SYNPO, SYT17, SYT7, SZT2, TAB2, TACC1, TAF8, TBC1D13, TBC1D17, TBC1D19, TBC1D20, TBC1D22B, TBC1D25, TBC1D31, TBC1D5, TBCEL, TBCK, TBKBP1, TBX18, TC2N, TCF12, TCF7L1, TCF7L2, TCTN1, TDRD3, TEAD1, TEAD2, TESK1, TEX261, TFAP2A, TFAP4, TFCP2L1, TFR2, TGFB1I1, TGFBRAP1, THADA, THSD4, TIAM1, TICAM1, TICRR, TIGD2, TIMM10B, TINF2, TIRAP, TJP1, TLCD4, TLE2, TLK1, TMC5, TMCC1, TMCC3, TMED8, TMEM106B, TMEM143, TMEM161B, TMEM182, TMEM223, TMEM245, TMEM62, TMOD2, TMT1B, TNFSF12, TNKS, TNRC6A, TNRC6C, TP53I11, TP53INP1, TP73, TPD52, TPST2, TRAF3, TRAF3IP2, TRAF6, TRAK2, TRAM2, TRAPPC8, TRAPPC9, TRDMT1, TRERF1, TRIB2, TRIM14, TRIM2, TRIM62, TSC1, TSC2, TSPAN18, TTC3, TTL, TTLL4, TTLL5, TTLL7, TTPAL, TTYH3, TUBB4A, TUBG2, TUBGCP4, TUG1, TULP3, TXNDC12, UBALD1, UBAP2, UBAP2L, UBE2D2, UBE2D4, UBE2E3, UBE2G1, UBE2J1, UBE4B, UBFD1, UBP1, UBR1, UBXN2B, UBXN7, UGGT2, UHMK1, ULBP1, ULBP3, ULK2, USF3, USP2, USP31, USP6NL, UST, UTP20, UTP25, UTP4, UTRN, VAMP2, VEZF1, VGLL4, VIPAS39, VKORC1L1, VMA21, VPS13A, VPS13B, VPS13C, VPS45, VPS50, VPS8, VTI1B, VWA5B2, VWA8, VWDE, WAC, WASF1, WASF2, WASL, WDFY2, WDHD1, WDR20, WDR35, WDR7, WDR72, WHRN, WIPF2, WIPF3, WIZ, WWC2, XPNPEP3, XPO7, XPR1, XRCC2, XRN1, XRRA1, ZBED3, ZBTB10, ZBTB2, ZBTB21, ZBTB25, ZBTB4, ZBTB41, ZBTB43, ZBTB44, ZBTB45, ZBTB8A, ZC2HC1A, ZC3H12C, ZCCHC14, ZCCHC2, ZDHHC2, ZDHHC20, ZDHHC23, ZDHHC6, ZDHHC8, ZFAND4, ZFHX4, ZFP36L1, ZFP90, ZFP91, ZFR, ZFX, ZGRF1, ZHX3, ZKSCAN3, ZKSCAN8, ZMIZ1, ZMIZ2, ZMYM2, ZMYND8, ZNF121, ZNF124, ZNF143, ZNF207, ZNF213, ZNF219, ZNF264, ZNF267, ZNF275, ZNF28, ZNF280B, ZNF280C, ZNF296, ZNF304, ZNF320, ZNF33A, ZNF33B, ZNF346, ZNF35, ZNF358, ZNF362, ZNF384, ZNF385A, ZNF385B, ZNF398, ZNF41, ZNF431, ZNF436, ZNF451, ZNF462, ZNF467, ZNF488, ZNF516, ZNF526, ZNF532, ZNF557, ZNF561, ZNF57, ZNF587, ZNF618, ZNF620, ZNF628, ZNF629, ZNF644, ZNF646, ZNF652, ZNF655, ZNF664, ZNF687, ZNF689, ZNF710, ZNF778, ZNF791, ZNF83, ZNF865, ZNF92, ZNRF3, ZRANB3, ZSCAN29, ZSWIM1, ZSWIM6, ZYG11B, ZZEF1
Column: 41467_2024_53400_MOESM8_ESM.xlsx-Table_5-Y396E_Control

Genes (1362): AASDH, ABHD17C, ABHD18, ABHD2, ABITRAM, ABLIM1, ABLIM3, ABRAXAS1, ABRAXAS2, ABTB2, ACADM, ACADSB, ACTMAP, ACVR2B, ADAM22, ADAT1, ADGRE2, ADIPOR1, ADM2, ADNP2, ADPRHL1, AFF4, AGO1, AGPAT1, AGPAT3, AHCTF1, AHCYL2, AK4, ALG8, ALMS1, AMBRA1, AMMECR1, ANKH, ANKIB1, ANKMY1, ANKRD12, ANKRD13A, ANKRD17, ANKRD33B, ANKRD42, ANKS6, ANLN, ANTXR1, AP1S3, AP3S2, AP4E1, AP5S1, APBB2, APOOL, ARC, ARCN1, ARF3, ARFGEF3, ARHGAP17, ARHGAP21, ARHGAP26, ARHGAP27, ARHGAP32, ARHGAP33, ARHGAP42, ARHGAP44, ARHGEF11, ARHGEF39, ARHGEF5, ARHGEF9, ARID1A, ARID2, ARID3A, ARID3B, ARK2N, ARL2BP, ARL5A, ARL5B, ARL8B, ARNT, ARPIN, ARPP19, ARRB1, ARSB, ASAP2, ASB8, ASH1L, ASXL2, ATE1, ATF2, ATF7, ATG4A, ATG9A, ATN1, ATOSB, ATP2B4, ATP6V1E2, ATP8B3, ATP9A, ATXN1L, ATXN3, B3GALNT1, B3GALT9, B3GNT3, B4GALNT1, B4GALT5, B4GALT6, B9D1, BACE1, BACE2, BAG4, BANP, BARD1, BAZ1A, BAZ2B, BBOF1, BBX, BCL2L1, BCL3, BCL7B, BCL9, BCL9L, BET1L, BICD1, BICRA, BICRAL, BIRC6, BLTP1, BMERB1, BMPR1A, BMPR2, BPTF, BRAF, BRCA2, BRD10, BRPF3, BRWD1, BTBD7, BTBD9, BTG2, C12orf75, C1orf116, C21orf91, C2CD2, C2orf42, C2orf68, C5orf22, C5orf24, C6orf132, C6orf136, C6orf62, CABLES2, CACHD1, CALCOCO1, CALM3, CAMK1D, CAPN5, CASP2, CASTOR2, CBFA2T2, CBL, CBLB, CBLL1, CBX5, CCDC120, CCDC14, CCDC6, CCDC66, CCDC69, CCDC91, CCDC92, CCNI, CCNT1, CCNY, CCSAP, CD83, CDC27, CDC42BPA, CDC42SE2, CDIN1, CDK13, CDK14, CDK16, CDK2AP1, CDON, CDS2, CDYL, CEBPZOS, CENPN, CENPO, CEP128, CEP295, CEP72, CEP97, CERS6, CFAP263, CGGBP1, CHD7, CHD9, CHML, CHMP3, CHP1, CHRAC1, CHST11, CHST15, CIC, CILK1, CIZ1, CLASP1, CLASP2, CLCN6, CLEC16A, CLIP2, CLMN, CMTM4, CNOT1, CNOT4, CNOT6L, CORO2A, COX10, CPAP, CPLX1, CPS1, CRACD, CRK, CRTC1, CRTC3, CS, CSNK1G1, CSNK1G3, CSNK2A2, CSRNP2, CTDSP2, CTDSPL, CTDSPL2, CTIF, CTTNBP2NL, CXADR, CXCL16, CYB5R5, CYFIP2, CYP2S1, CYP4V2, CYREN, DBF4B, DBNDD1, DBT, DCAF10, DCAF12, DCAF16, DCAF17, DCAKD, DCLRE1C, DCUN1D3, DCUN1D4, DDAH1, DDIAS, DDX60L, DEDD2, DENND1A, DENND2D, DESI1, DESI2, DHDDS, DHTKD1, DIMT1, DIRAS1, DIXDC1, DMTN, DNAH14, DNAJC16, DNAJC6, DNAJC8, DNAL1, DNMT3A, DNMT3B, DOCK7, DOCK9, DPAGT1, DPM2, DPYSL2, DPYSL5, DR1, DROSHA, DSC2, DTD2, DTL, DTNB, DTX2, DTX3L, DUS4L-BCAP29, DVL3, DYM, DYRK2, DYRK3, EEA1, EEIG1, EFCAB14, EFNA2, EGR1, EGR2, EGR3, EIF1AD, EIF2AK1, EIF2AK2, EIF2S3, EIF4E, EIF4E3, EIF4EBP2, EIF4G3, ELAPOR2, ELF2, ELF4, ELK3, ELK4, ELOVL5, ELOVL7, EMB, EML1, EMP2, EMSY, ENAH, ENTPD5, ENTPD7, EOGT, EPAS1, EPB41L1, EPB41L5, EPN3, EPS15, ERCC6L2, ERCC8, ERGIC1, ERO1A, ESCO1, ETNK2, ETV1, ETV6, EXD2, EXOC6B, EYA3, EZH1, F8, FAM111B, FAM117B, FAM120AOS, FAM120B, FAM131C, FAM135A, FAM149B1, FAM168A, FAM169A, FAM217B, FAM219A, FAM222A, FAM222B, FAM53C, FAM89B, FAM8A1, FARP1, FBRS, FBXL14, FBXL4, FBXL5, FBXO25, FBXO27, FBXO28, FBXO41, FBXW2, FBXW7, FBXW8, FCHO2, FCHSD2, FER, FERMT1, FGD1, FGD6, FGFRL1, FIP1L1, FIRRM, FLVCR1, FNBP1, FNDC3A, FNDC3B, FNIP1, FOSB, FOXJ2, FOXJ3, FOXM1, FOXN2, FOXN3, FOXO1, FOXO3, FOXP4, FRMD5, FRYL, FTH1, FTL, FTO, FUT8, FYCO1, FYRD1, FZD1, FZD5, GABPB2, GABRQ, GALNT10, GANC, GAREM1, GAREM2, GARRE1, GAS2L3, GATA2, GCH1, GDAP2, GID4, GIGYF2, GJA3, GK5, GLCE, GMEB1, GMFB, GNA13, GNAL, GNAQ, GNG12, GNG7, GNL3L, GOLPH3, GOLPH3L, GPATCH2L, GPR137B, GPR153, GPR157, GPR161, GPR180, GRAMD1A, GRB10, GRIN2D, GRK3, GSK3B, GTF2A1, GTF3C4, H6PD, HAUS5, HBE1, HBG2, HDAC4, HEATR5B, HECA, HELLS, HELZ, HERC1, HERC2, HERC4, HEYL, HIC2, HIF1AN, HIPK2, HIVEP1, HIVEP2, HIVEP3, HLCS, HMG20A, HMGA1, HMGA2, HOMEZ, HPCAL4, HS2ST1, HSD17B4, HSPA12A, HTR1D, HUS1, HYCC2, IBTK, ICMT, IFNAR2, IFNLR1, IGF1R, IGF2BP1, IGF2BP3, IL17RD, IL6ST, INO80D, INPP4A, INPP5B, INPP5J, INTS6, INVS, IPMK, IQANK1, IQGAP3, IQSEC1, IRAG1, IRAK1, IRGQ, ISG20L2, ITFG2, ITPRIPL2, JADE2, JARID2, JCAD, JMJD1C, JPT2, KANK1, KANSL1, KAT7, KATNAL1, KCNJ12, KCTD1, KCTD13, KCTD15, KDM1B, KDM3A, KDM4C, KDM6B, KIAA0040, KIAA0513, KIAA1143, KIAA1958, KICS2, KIF14, KLF13, KLF3, KLF5, KLF7, KLHDC10, KLHL20, KLHL27, KLHL29, KLHL36, KMT2A, KMT2C, KMT2E, KNL1, KRAS, KREMEN1, KSR1, KSR2, LANCL1, LARP4, LATS2, LCLAT1, LCORL, LDB1, LDLRAD3, LGALS8, LHFPL2, LIFR, LIMD1, LIN54, LINGO1, LMAN1, LMBR1, LMLN, LMTK2, LMX1B, LNPK, LPAR3, LPGAT1, LRATD2, LRBA, LRCH3, LRFN1, LRFN3, LRIG2, LRP6, LRRC28, LRRK1, LSM12, LUZP1, LZTS3, MAGI1, MAL2, MALL, MAMLD1, MAN2B2, MAP2K4, MAP2K5, MAPK13, MAPK1IP1L, MAPK6, MAPT, MARCHF8, MARF1, MARVELD1, MARVELD2, MAST1, MAVS, MBD6, MBNL1, MBNL2, MBOAT2, MBP, MCFD2, MCM3AP, MCTP2, MCUR1, MDC1, MDM2, MDM4, MEAF6, MED1, MED13L, MED15, MED23, MED26, MED29, MEF2A, MEIS3, METTL6, METTL8, METTL9, MFAP3, MFAP3L, MGLL, MGRN1, MICAL2, MICALL1, MID1, MIMS2, MIPOL1, MIS18BP1, MKLN1, MKNK2, MKX, MLF2, MLLT10, MLXIP, MMD, MNT, MOB1A, MOB3A, MOCS1, MOSMO, MOSPD3, MPHOSPH9, MPV17, MRAS, MREG, MRPL42, MRRF, MSI1, MSI2, MTF1, MTMR10, MTMR12, MTMR6, MTMR9, MTRR, MUC3A, MVB12B, MXD4, MXI1, MYD88, MYO19, MYO5B, MYO5C, MYO9A, MYPOP, MYSM1, N4BP1, N4BP2, NAA60, NACC1, NACC2, NAF1, NALF2, NAV1, NCBP3, NCOA2, NCOA3, NCOA5, NCOA7, NCOR1, NDC1, NDEL1, NDRG1, NEBL, NECTIN1, NEDD4L, NEIL3, NEK4, NEMP2, NEU3, NEURL1B, NF1, NFAT5, NFATC3, NFE2L2, NFIA, NFIB, NFIC, NFKBIZ, NFXL1, NGRN, NHEJ1, NHSL3, NIPA1, NIPAL1, NIPAL2, NKIRAS2, NLGN2, NME4, NPAS2, NPAT, NR1D1, NR2C2, NR4A2, NRAS, NRIP1, NT5DC2, NUAK1, NUCKS1, NUDT3, NUDT4, NUMBL, NUP133, NUP153, NUP214, NUP58, OGFOD1, OGFRL1, ONECUT3, OPA3, OR51B4, OSBPL10, OSBPL6, OSBPL7, OTUB2, OTUD4, OTULIN, PABPC1, PACS1, PAFAH1B1, PAICS, PALM2AKAP2, PAN3, PANK3, PAQR5, PARD6G, PARM1, PARP8, PARP9, PATJ, PAX2, PAXIP1, PBX1, PBX3, PCBD1, PCCA, PCDH7, PCGF2, PCGF3, PCGF5, PCGF6, PCNX1, PCNX2, PDE4A, PDE4B, PDE6D, PDE8A, PDGFB, PDHX, PDK3, PDPR, PEAK1, PEDS1, PEG10, PELI1, PER1, PER2, PGPEP1, PHACTR4, PHC2, PHC3, PHETA1, PHF1, PHF21A, PHF3, PHF8, PHIP, PHLDA1, PHLPP1, PHLPP2, PIGB, PIGN, PIK3C2A, PIK3R4, PIP5K1C, PITPNM2, PLAGL1, PLAGL2, PLBD2, PLCB1, PLCD3, PLCXD2, PLEKHA2, PLEKHA8, PLEKHB1, PLEKHG2, PLXNA3, PML, PMS2, PNRC1, PODXL, POFUT3, POGK, POGZ, POLA1, POLK, POLQ, POLR1A, POLR3F, POM121, POPDC3, POU2F1, PPARGC1B, PPM1L, PPP1R13B, PPP1R18, PPP2R2C, PPP2R3A, PPP2R5A, PPP2R5C, PRDM2, PRDM4, PRICKLE3, PRKAB2, PRKAR2A, PRKCI, PRKD3, PRKX, PROSER1, PROSER3, PRR12, PRR14, PRR36, PRRG1, PSD3, PTAR1, PTBP3, PTCD2, PTER, PTPN12, PTPN13, PTPN21, PTPN3, PTPN4, PTPRA, PTPRE, PTPRG, PTPRH, PUM2, PURB, PXK, PXN, PXYLP1, QSER1, QTMAN, R3HCC1L, R3HDM1, R3HDM2, RAB11FIP2, RAB1B, RAB37, RAB3A, RAB3B, RAB3D, RAB3IP, RAB6A, RAB8A, RAB8B, RABGAP1, RAI1, RAI14, RALBP1, RALGAPA1, RALGAPB, RANBP2, RAP1GAP2, RAP2A, RAP2C, RAPGEF2, RAPH1, RARA, RASAL2, RASSF8, RAVER2, RBBP6, RBBP9, RBFOX2, RBM12, RBM24, RBM26, RBM28, RBM33, RBMS2, RBPJ, RBPMS2, RC3H1, RC3H2, RDH10, REEP1, REEP3, RELL1, REPS1, RERE, RESF1, REV1, REV3L, RFFL, RGP1, RHBDD1, RHNO1, RHOBTB3, RIC1, RICTOR, RIMKLA, RIMOC1, RIMS3, RIPOR1, RLF, RMND5A, RNASEH1, RNF111, RNF125, RNF144A, RNF169, RNF19A, RNF214, RNF26, RNF44, RNMT, RO60, RPAP2, RPH3AL, RPL41, RPRD1A, RPRD1B, RRAGD, RREB1, RSPH3, RTL8A, RUBCN, RUNX1, RUNX3, RXRA, S100PBP, SAMD4B, SAMD8, SAR1B, SATB2, SBK1, SCAF11, SCAI, SCAMP1, SCAMP5, SCLT1, SCMH1, SCN5A, SDC3, SDR42E1, SEC14L4, SEC24A, SEC24B, SEC24D, SEC31A, SECTM1, SEMA6A, SENP1, SEPTIN3, SERAC1, SERPINB8, SETD1A, SETD1B, SETD2, SETD5, SETD7, SETDB1, SETDB2, SFT2D2, SGO1, SH2B3, SH3BGRL2, SH3BP2, SH3D19, SH3GLB1, SH3PXD2B, SH3RF2, SH3TC2, SHC1, SHISA5, SHOC2, SHPRH, SIDT2, SIM2, SIMC1, SIN3A, SIPA1L1, SIPA1L2, SIPA1L3, SKI, SLC12A6, SLC16A7, SLC24A1, SLC25A12, SLC25A15, SLC25A23, SLC25A39, SLC25A43, SLC26A2, SLC29A3, SLC29A4, SLC30A6, SLC35D1, SLC35D2, SLC35E2B, SLC35F2, SLC35F5, SLC35F6, SLC38A1, SLC38A12, SLC38A7, SLC41A1, SLC45A4, SLC48A1, SLC4A7, SLC6A8, SLC71A2, SLC7A6, SLC9A8, SLC9B2, SLX4, SMAD2, SMAD5, SMG6, SMG7, SMIM10L1, SNN, SNRK, SNRPD3, SNTB2, SNX12, SNX13, SNX19, SNX27, SNX33, SOAT1, SOCS4, SOS1, SOX12, SP1, SP140L, SP2, SP4, SPA17, SPATA13, SPATA2, SPATS2L, SPECC1, SPG11, SPINDOC, SPIRE1, SPRING1, SPRYD4, SPRYD7, SPTBN2, SRBD1, SRD5A3, SRFBP1, SRGAP2, SRR, SRRM1, SSH1, SSH2, SSH3, ST6GAL1, ST7, STAG1, STAM, STIL, STK38, STK40, STOX1, STPG1, STRADB, STRN3, STX17, STX2, STXBP5, STYX, SUFU, SUSD6, SYNGAP1, SYNPO, SYT1, SYT17, SYT7, SZT2, TAB2, TAB3, TACC1, TAF8, TBC1D17, TBC1D19, TBC1D20, TBC1D22B, TBC1D25, TBC1D31, TBC1D5, TBCEL, TBCK, TBKBP1, TBX18, TC2N, TCF12, TCF7L1, TCF7L2, TCTN1, TDRD3, TEAD1, TEAD2, TESK1, TET2, TEX261, TFAP2A, TFCP2L1, TFDP2, TFPI, TFR2, TGFB1I1, TGFBR2, TGFBRAP1, THADA, THSD4, TIAM1, TICAM1, TICRR, TIGD2, TIMM10B, TINF2, TIRAP, TJP1, TLCD4, TLE2, TLK1, TMC5, TMCC1, TMCC3, TMED8, TMEM106B, TMEM143, TMEM161B, TMEM170A, TMEM182, TMEM223, TMEM245, TMEM50B, TMEM62, TMEM64, TMOD2, TMT1B, TNFSF12, TNKS, TNRC6A, TNRC6C, TP53I11, TP53INP1, TP73, TPD52, TPST2, TRAF3, TRAF3IP2, TRAF6, TRAK2, TRAM2, TRAPPC8, TRAPPC9, TRDMT1, TRERF1, TRIB1, TRIB2, TRIM14, TRIM2, TRIM62, TSC1, TSC2, TSPAN18, TTC3, TTL, TTLL4, TTLL5, TTLL7, TTPAL, TTYH3, TUBB4A, TUBG2, TUBGCP4, TUG1, TULP3, TXNDC12, UBALD1, UBAP2, UBAP2L, UBE2D2, UBE2D4, UBE2E3, UBE2J1, UBE4B, UBFD1, UBP1, UBR1, UBXN2B, UBXN7, UGGT2, UHMK1, ULBP1, ULBP3, ULK2, UNC13A, USF3, USP2, USP3, USP31, USP6NL, UST, UTP20, UTP25, UTP4, UTRN, VAMP2, VEZF1, VGLL4, VIPAS39, VKORC1L1, VMA21, VPS13A, VPS13B, VPS13C, VPS45, VPS50, VPS8, VTI1B, VWA5B2, VWA8, VWDE, WAC, WASF1, WASF2, WASL, WDFY2, WDHD1, WDR20, WDR35, WDR7, WDR72, WHRN, WIPF2, WIPF3, WIZ, WWC2, XPNPEP3, XPO7, XPR1, XRCC2, XRN1, XRRA1, ZBED3, ZBTB10, ZBTB2, ZBTB21, ZBTB25, ZBTB4, ZBTB41, ZBTB43, ZBTB44, ZBTB45, ZBTB8A, ZC2HC1A, ZC3H12C, ZC3HAV1, ZCCHC14, ZCCHC2, ZDHHC2, ZDHHC20, ZDHHC23, ZDHHC6, ZDHHC8, ZFAND4, ZFHX4, ZFP36L1, ZFP90, ZFP91, ZFR, ZFX, ZGRF1, ZHX3, ZKSCAN3, ZKSCAN8, ZMIZ1, ZMIZ2, ZMYM2, ZMYND8, ZNF121, ZNF124, ZNF143, ZNF207, ZNF213, ZNF219, ZNF264, ZNF267, ZNF275, ZNF28, ZNF280B, ZNF280C, ZNF296, ZNF304, ZNF320, ZNF33A, ZNF33B, ZNF346, ZNF35, ZNF358, ZNF362, ZNF384, ZNF385B, ZNF398, ZNF41, ZNF431, ZNF436, ZNF451, ZNF462, ZNF467, ZNF488, ZNF516, ZNF526, ZNF532, ZNF557, ZNF561, ZNF562, ZNF57, ZNF587, ZNF618, ZNF620, ZNF628, ZNF629, ZNF644, ZNF646, ZNF652, ZNF655, ZNF664, ZNF687, ZNF689, ZNF710, ZNF778, ZNF791, ZNF83, ZNF865, ZNF92, ZNRF3, ZRANB3, ZSCAN29, ZSWIM1, ZSWIM6, ZYG11B, ZZEF1
Column: 41467_2024_53400_MOESM8_ESM.xlsx-Table_5-RQ_Control

Genes (413): ABITRAM, ABRAXAS1, ACER3, ACTMAP, ADAMTSL5, ADIPOR1, AGFG1, AGPAT1, AGTPBP1, AHI1, ALG8, AMZ2, ANKH, ANKMY1, ANKRD13A, ANKRD17, ANTXR1, AP1S3, ARCN1, ARHGAP17, ARHGEF9, ARID2, ARNT, ARSB, ATAT1, ATF7, ATN1, ATXN2, ATXN2L, B4GALT6, BACE1, BBOF1, BCL3, BICRAL, BMERB1, BPTF, BRD10, BRD4, BRIP1, BRPF3, BTG2, C1orf210, C2CD3, C5orf22, C6orf136, CAMK1D, CAPN5, CBLB, CBLL1, CCAR1, CCDC3, CCDC6, CCDC66, CCDC69, CCDC86, CCDC91, CCDC92, CCNK, CCSER2, CD276, CD44, CDC42SE1, CDK14, CDK16, CERS6, CFAP263, CHAMP1, CHMP3, CHRAC1, CHST11, CILK1, CIZ1, CNOT4, COX10, CRTC2, CRTC3, CYFIP2, CYP2S1, DBNDD1, DCAKD, DCP1B, DDIAS, DENND2D, DENND4A, DIMT1, DMTN, DPAGT1, DPM2, DR1, DRAM2, DUS4L-BCAP29, DVL3, EFCAB14, EGR3, EHD2, EIF2AK1, EIF4G3, ELF4, ELK3, ELK4, EMB, EMP2, EMSY, ENAH, ENTPD5, EPN3, ETNK2, ETV1, F8, FAM111B, FAM131C, FAM135A, FAM171B, FAM222B, FBRS, FBXL20, FCHO2, FGD1, FGFRL1, FNDC3B, FOSL1, FOXJ3, FOXP4, FUT8, FYRD1, GAREM2, GCH1, GMFB, GOLM2, GOLPH3, GORASP2, GPR153, GRIN2D, GTF2A2, HBG2, HGSNAT, HMGA1, HMGA2, HOMEZ, HS2ST1, HUS1, IFNLR1, IGF2BP1, IL13RA1, IL6ST, IQCK, IQSEC2, KCMF1, KCTD13, KIAA0040, KLF3, KLF5, KMT2E, KRAS, KREMEN1, LCLAT1, LIN54, LINGO1, LMBR1, LMLN, LRCH3, LRRC28, LSM12, M1AP, MALL, MAMLD1, MAN2B2, MAPK1, MAPK1IP1L, MARCHF8, MAST1, MBD6, MBNL1, MED14, MED15, MEIS3, METTL6, METTL9, MFAP3L, MGRN1, MIS18BP1, MLLT10, MOB3A, MOSMO, MOSPD3, MPHOSPH9, MPV17, MSI1, MTMR2, MTMR6, MTNAP1, MUC3A, MXRA7, MYD88, MYO19, MYPOP, NAA60, NAF1, NCOA6, NDC1, NDE1, NDRG3, NEDD4L, NEO1, NEURL1B, NFATC3, NFE2L2, NIPAL2, NME4, NPAS2, NPRL3, NR4A2, NSD3, NTAN1, NUMBL, NUP214, NXT2, OSBPL9, PABPC1, PACS1, PAICS, PAPOLA, PARM1, PATL1, PBX3, PCGF2, PDE4B, PDE6D, PDE8A, PELI1, PHC3, PHF21A, PHLDA1, PIAS2, PIGB, PLBD2, PLEKHB1, POGZ, POLR2A, POLR3F, POM121, POM121C, PRDM2, PRDM4, PRKD3, PROSER1, PRR36, PRRG1, PRSS16, PRXL2C, PSMD5, PTPN12, PTPN21, PTPN23, PXK, QSER1, R3HDM1, R3HDM2, RAB1B, RAB37, RAI14, RANBP9, RAPH1, RARA, RBBP9, RBPMS2, REEP1, RESF1, RFX7, RGMB, RHBDD1, RHNO1, RIPOR1, RNF111, RNF125, RNF26, RNF38, RTL8A, RUNX1, SAP130, SCAF4, SCAMP1, SCMH1, SDC3, SEC24B, SEC24D, SEC31A, SECTM1, SEMA6A, SENP1, SEPTIN3, SEPTIN6, SERINC2, SERPINB8, SH3GLB1, SH3TC2, SHOC2, SIGMAR1, SIMC1, SKA3, SKAP2, SLAIN2, SLC16A7, SLC25A23, SLC25A43, SLC29A3, SLC35D2, SLC35D4, SLC35F2, SLC41A1, SLC71A2, SMG7, SMIM10L1, SMURF1, SNX13, SORBS3, SOX12, SP2, SPAST, SPATS2L, SPIN1, SRD5A3, SRR, SSH3, ST7, STAM, STN1, STOX1, STPG1, STRADB, STXBP1, STYX, SUPT20H, SYNPO, SYT7, TAB2, TAB3, TAF6, TAP2, TBC1D13, TBC1D22B, TC2N, TCERG1, TCF12, TCF7, TCF7L1, TCTN1, TECPR2, TET2, TFG, TFPI, TGFB1I1, TICAM1, TIGD2, TIMM10B, TJP1, TMEM131, TMEM143, TMEM161B, TMEM214, TMEM223, TNFSF12, TP53I11, TP53INP2, TPD52, TPP1, TRIM14, TRIM24, TRIM33, TSPAN18, TTLL7, TUBB4A, TUBGCP4, TXNDC12, UBAP1, UBAP2, UBAP2L, UBE2D4, UBE2J1, UBXN2B, ULBP1, ULBP3, ULK2, USF3, USP2, USP3, USP8, UTP4, VAMP2, VIPAS39, VPS37A, WAC, WASF1, WASF2, WDR72, WIPF3, WNK1, XPR1, YLPM1, ZBED3, ZBTB33, ZBTB45, ZFP36L1, ZMIZ2, ZNF24, ZNF280C, ZNF33B, ZNF384, ZNF385A, ZNF385B, ZNF488, ZNF532, ZNF580
Column: 41467_2024_53400_MOESM8_ESM.xlsx-Table_5-WT_Arsenite

Genes (340): ABITRAM, ABRAXAS1, ACER3, ACTMAP, ADAMTSL5, ADIPOR1, AGFG1, AGPAT1, AGTPBP1, ALG8, AMZ2, ANKH, ANKRD17, ANTXR1, AP1S3, ARCN1, ARHGEF9, ARID2, ARNT, ARSB, ATAT1, ATN1, ATXN2, ATXN2L, B4GALT6, BBOF1, BCL3, BICRAL, BMERB1, BRD4, BRIP1, C1orf210, C2CD3, C5orf22, C6orf136, CAMK1D, CCDC3, CCDC6, CCDC66, CCDC69, CCDC86, CCDC91, CCDC92, CCNK, CCSER2, CD44, CDC42SE1, CDK14, CDK16, CHAMP1, CHMP3, CHRAC1, CHST11, CIZ1, CNOT4, COX10, CRTC2, CRTC3, CYFIP2, CYP2S1, DBNDD1, DCP1B, DDIAS, DIMT1, DMTN, DPAGT1, DPM2, DRAM2, DUS4L-BCAP29, DVL3, EFCAB14, EFNA2, EHD2, ELF4, ELK3, ELK4, EMB, EMSY, ENAH, ENTPD5, ETNK2, ETV1, F8, FAM111B, FAM131C, FAM135A, FAM171B, FAM222B, FGD1, FGFRL1, FOSL1, FOXJ3, FOXP4, FTL, FUT8, FYRD1, GCH1, GMFB, GOLM2, GOLPH3, GORASP2, GRIN2D, GTF2A2, HBG2, HMGA1, HMGA2, HOMEZ, HPCAL4, HS2ST1, HUS1, IFNLR1, IGF2BP1, IL13RA1, IL6ST, IQCK, IQSEC2, KCMF1, KCTD13, KIAA0040, KLF3, KLF5, KMT2E, KRAS, KREMEN1, LCLAT1, LIN54, LINGO1, LMBR1, LMLN, LRRC28, LSM12, M1AP, MAMLD1, MAN2B2, MAPK1, MAPK1IP1L, MARCHF8, MAST1, MBD6, MBNL1, MED14, MED15, METTL6, METTL9, MFAP3L, MIS18BP1, MLLT10, MMD, MOB3A, MOSPD3, MPHOSPH9, MPV17, MSI1, MTMR2, MTMR6, MTNAP1, MXRA7, MYD88, MYPOP, NAA60, NCOA6, NDC1, NDE1, NDRG3, NEDD4L, NEO1, NEURL1B, NFATC3, NFE2L2, NME4, NPAS2, NPRL3, NTAN1, NUMBL, NXT2, OSBPL9, PABPC1, PACS1, PAICS, PAPOLA, PARM1, PATL1, PBX3, PCGF2, PDE6D, PDE8A, PELI1, PHC3, PHF21A, PHLDA1, PIAS2, PIGB, PLBD2, PLEKHB1, POGZ, POLR2A, POLR3F, POM121, PRDM4, PRKD3, PROSER1, PRR36, PRRG1, PRSS16, PRXL2C, PSMD5, PTPN21, PXK, QSER1, R3HDM1, R3HDM2, RAB1B, RAB37, RAI14, RANBP9, RAPH1, RARA, RBBP9, RBPMS2, REEP1, RESF1, RFX7, RGMB, RHBDD1, RHNO1, RIPOR1, RNF111, RNF26, RNF38, RTL8A, SAP130, SCAF4, SCAMP1, SDC3, SEC24B, SEC24D, SEC31A, SECTM1, SEMA6A, SENP1, SEPTIN3, SEPTIN6, SERPINB8, SERPINB9, SGO1, SH3TC2, SHOC2, SIGMAR1, SIMC1, SKA3, SLAIN2, SLC16A7, SLC25A23, SLC29A3, SLC35D2, SLC35F2, SLC35F6, SLC41A1, SLC71A2, SMG7, SMIM10L1, SORBS3, SORT1, SOX12, SP2, SPAST, SPATS2L, SRD5A3, SRR, ST7, STAM, STPG1, STRADB, STXBP1, SUPT20H, SYNPO, SYT7, TAB2, TAB3, TAF6, TAP2, TBC1D22B, TC2N, TCERG1, TCF12, TCF7, TECPR2, TET2, TFG, TGFB1I1, TIGD2, TIMM10B, TMEM131, TMEM143, TMEM161B, TMEM214, TMEM223, TNFSF12, TP53I11, TPD52, TPP1, TRIM24, TSPAN18, TUBB4A, TUBGCP4, TXNDC12, UBAP1, UBAP2L, UBE2J1, UBXN2B, ULBP1, ULBP3, ULK2, USF3, USP2, USP3, USP30, USP8, UTP4, VAMP2, VIPAS39, VPS37A, WAC, WASF1, WASF2, WDR72, WIPF3, XPR1, YLPM1, ZBTB33, ZBTB45, ZMIZ2, ZNF280B, ZNF280C, ZNF33B, ZNF384, ZNF385A, ZNF385B, ZNF488, ZNF580
Column: 41467_2024_53400_MOESM8_ESM.xlsx-Table_5-S181E_Arsenite

Paper: PMC11490574 (part 2 of 3)
